Paper: PMC4406664 (part 1 of 3)
Source: Rummagene, which extracts columns of genes from supplementary tables. Genes are given as human symbols even where the study used another organism, and not in the table's order.

Column: acel0014-0352-sd5.xlsx-Residual_of_time_to_maturity-GO_functions_for_genes_whose_expression_variation_associates_with_residual_of_time_to_maturity
Genes (336): A2M, AAAS, AADAT, AASDH, AATF, ABCA1, ABCA3, ABCB11, ABCC2, ABCC3, ABCC6, ABCD3, ABCG1, ACADL, ACADM, ACER2, ACOX1, ACSL6, ADAMTS1, ADAMTS20, ADAMTS8, ADAR, ADCY3, ADCYAP1, ADORA2A, ADSS2, AKAP6, AKR1D1, AKT2, ALDH5A1, ALKBH7, ALOX5AP, ANGPT4, APBA1, APOC2, AQP4, ARFGEF1, ARHGEF9, ARL2, ARPP19, ARRB2, ARSB, ASIC3, ASPA, ATP2A2, ATP2B1, ATP6V0A2, ATP7A, BAD, BCL2L1, BMP1, C1QTNF1, CA3, CACNA1D, CACNA1F, CACNA2D1, CACNA2D3, CACNB3, CACNG5, CALCRL, CALHM1, CAPN3, CAT, CCNE2, CD74, CDC50A, CEL, CHRNA5, CLCN4, CLN8, CMYA5, CNR2, COL15A1, COL19A1, COL1A1, COL25A1, COL2A1, COL4A1, COL4A2, COL4A6, COL5A1, COQ2, CPOX, CRHBP, CROT, CSRNP2, CTNNB1, CYP17A1, CYP1A2, CYP4V2, DAB2IP, DBH, DCTD, DDIT3, DDIT4, DEGS1, DICER1, DLAT, DMRTA1, DNAJC3, DPEP2, DPYD, DRD1, DUSP19, DYRK2, ECEL1, EGF, ERBB3, ETFDH, FAR1, FAT1, FLVCR1, FNIP1, FOLR1, GADD45B, GART, GAS6, GATA2, GCDH, GCLM, GGT7, GHR, GJC1, GJD3, GLRA2, GLRB, GPER1, GPLD1, GPM6A, GRIA1, GRIK4, GRM7, HACL1, HEXIM2, HMG20B, HRC, HSD11B1, IDE, IDH2, IFT122, IFT43, IMPA1, IMPA2, INSIG2, INTS1, IPMK, IREB2, JAK2, KAT2B, KAT5, KCNA1, KCNA3, KCNH3, KCNH7, KCNH8, KCNIP3, KCNJ11, KCNJ16, KCNJ3, KCNJ6, KCNK13, KCNK2, KCNMA1, KCNN1, KCNS1, KCNT2, KIF1B, LIAS, LIPA, LONP2, LRRK2, MADD, MAP1S, MAPK8IP2, MAPK9, MAPT, MAS1, MASTL, MCM3, MDH1, MDH2, MIF, MINPP1, MMD, MMP15, MSL2, MSL3, MTMR2, MTMR6, NAGS, NECAB3, NFASC, NPY, NR3C1, NR4A2, NUDT4, P2RY1, PCSK1N, PDE1B, PDK1, PEX1, PEX13, PEX5L, PFKFB2, PFKFB3, PHKG2, PHYH, PIK3CA, PITPNB, PLA2R1, PLAA, PLCB2, PLCB4, PLCD1, PLCG2, PPARA, PPIP5K1, PPP1CB, PPP1R1B, PPP1R36, PPP1R3F, PRKAA1, PRKAA2, PRKAB1, PRKAB2, PRKAR2A, PRMT1, PRODH, PTGS1, RHCG, RHOB, RHOT1, RHOT2, RYK, S100A8, S100A9, SCNN1A, SERINC2, SERINC3, SERPINA1, SERPINA7, SLC10A2, SLC12A1, SLC12A5, SLC13A5, SLC14A2, SLC15A3, SLC16A5, SLC16A7, SLC16A8, SLC1A7, SLC20A1, SLC22A1, SLC22A8, SLC23A2, SLC24A1, SLC24A3, SLC25A12, SLC25A13, SLC25A15, SLC25A16, SLC25A17, SLC25A21, SLC25A22, SLC25A28, SLC25A4, SLC26A1, SLC26A6, SLC27A2, SLC27A3, SLC2A2, SLC30A5, SLC30A6, SLC30A7, SLC33A1, SLC35A3, SLC35D2, SLC36A1, SLC36A2, SLC38A5, SLC38A7, SLC39A10, SLC39A13, SLC39A4, SLC39A6, SLC4A1, SLC4A7, SLC5A1, SLC5A7, SLC5A8, SLC6A12, SLC6A20, SLC6A9, SLC7A10, SLC7A4, SLC7A8, SLC7A9, SLC9A6, SLCO1A2, SLCO1C1, SLCO2A1, SLCO3A1, SLCO4A1, SLPI, SOCS2, SORD, SPOCK1, SPP2, SPRED1, SPTBN4, SPTLC2, STEAP2, STX1B, SUCLA2, SYK, TAOK3, THBS1, TINF2, TNFAIP8, TNNT2, TRPC4, TRPC6, TRPM3, TRPM4, TRPM7, TRPV6, TSC1, TYK2, UCN, UNC119, URI1, UROS, UXT, VPS18, WDR19, ZDHHC13

Column: acel0014-0352-sd5.xlsx-Residual_of_maximum_lifespan-GO_functions_for_genes_whose_expression_variation_associates_with_residual_of_maximum_lifespan
Genes (317): AAAS, ABCD3, ABCE1, ABCG1, ABHD12, ACACA, ACAD11, ACADL, ACD, ACER2, ACOX1, ACSL5, ADAMTS1, ADAMTS20, ADAR, ADCY3, ADK, ADSS2, AGK, AK1, AK2, AK9, AKAP6, ANKRD27, AP4S1, APC, APOC2, APPBP2, AQP3, ARFGEF1, ARHGAP29, ARHGAP4, ARL2, ARRB2, ASIC3, ATL2, ATL3, ATP7A, AXIN2, BAD, BCKDHB, BCKDK, BCR, BIN1, BMF, BMP1, BMPR1A, CA3, CAPN1, CAPN3, CD2AP, CD40, CDC50A, CDKL1, CDKN1C, CDO1, CELF1, CHD7, CHI3L1, CHMP2A, CHUK, CILK1, CIRBP, CMYA5, CNOT6, CNP, COG1, CRHBP, CRK, CROT, CSNK1D, CUL2, CYB5R4, DAB2IP, DBT, DCTD, DCTPP1, DDX6, DLAT, DNAJC3, DNM1L, DOHH, DOP1B, DPYD, DQX1, DUSP11, DUSP9, DUT, DYNC2LI1, EGF, EIF4G3, ELOVL7, ELP1, ENPP2, ENPP5, ENTPD4, ERBB2, ERCC1, ERN1, ETFDH, ETNK1, ETNK2, EVI5, FAM53A, FAM89B, FAR1, FAT1, FBXO2, FBXW4, FES, FITM2, FYCO1, G6PC3, GALE, GCDH, GDAP1, GHR, GLRA2, GNA11, GNAI3, GNPTG, GPLD1, GPX2, GRIA1, GRK2, GSS, GUK1, HDAC6, HMGN3, HSF1, IDE, IDO2, IL18R1, IMPA1, IMPA2, INHBA, INPP5F, IPMK, IQSEC3, IRAK2, ITGAV, ITM2B, JAK2, KAT5, KATNA1, KCNH7, KCNJ3, KCNJ6, KIF1B, KPNA6, KYAT3, LATS1, LONP2, MADD, MAP1S, MAP3K11, MAP3K6, MAP3K7, MAPK10, MAPK8IP2, MAPK9, MAPT, MAS1, MBD4, MDH1, MINPP1, MMP15, MPG, MSH2, MTMR2, MTMR6, MYL3, N4BP1, N4BP2, NAA35, NCEH1, NFKBIA, NPC1, NR3C1, NUCLEOLIN, NUDT4, NUDT7, OGDH, OLFM2, PCSK5, PDCD6, PDE1B, PEX1, PEX13, PEX19, PEX5L, PEX7, PFKFB3, PGAP3, PHPT1, PHYH, PIGP, PIK3C3, PIK3CA, PKN2, PLA2G4C, PLCB2, PLCD1, PLD3, PLEKHA8, PLXNB1, PPARA, PPP2R5C, PREX2, PRKAA1, PRKAA2, PRKAB2, PRKACB, PRKAR2A, PRKCH, PRKDC, PSEN2, PSMD12, PSTK, PTK7, PXK, RAB22A, RAB26, RAB37, RAB4A, RAB9A, RALGAPA1, RAMP3, RANBP1, RASA1, RASGRF1, RBBP6, RC3H1, RFK, RGS16, RIGI, RNF139, RPS5, RPS6KA5, RUVBL2, S100A8, S100A9, SAT1, SCYL1, SEC24A, SEH1L, SERINC2, SERINC3, SGMS1, SLC16A10, SLC1A7, SLC25A13, SLC25A17, SLC25A21, SLC26A1, SLC36A1, SLC3A2, SLC7A9, SLCO1A2, SLCO3A1, SMARCA4, SMURF1, SMURF2, SNCG, SNX13, SNX16, SNX8, SOCS4, SOCS5, SP100, SPATA18, SPTBN4, SPTLC2, SRP14, SRR, SRSF9, SSU72, STAM, STING1, STX10, SUCLA2, SYK, SYNJ2BP, SYNRG, TAF7, TAMALIN, TAOK1, TAOK3, TIMP1, TLK2, TMEM135, TMEM64, TMX1, TNFSF13B, TNNT2, TOM1, TPK1, TRPC4, TRPC6, TRPT1, TSC1, TTPA, UBR1, UBR2, UCHL1, UHMK1, ULK2, UQCRC2, USP14, UXT, VPS41, VPS4B, VPS54, WNT5A, XRCC5, XRCC6, YRDC

Column: acel0014-0352-sd2.xlsx-Gestation_period-Biological_GO_functions_for_genes_whose_expression_variation_associates_with_gestation_period
Genes (503): A2M, AADAT, AASS, AATF, ABCA3, ABCD1, ABCD3, ABCE1, ABHD12, ABHD5, ACADL, ACLY, ACOX1, ACOX2, ACSL5, ACTA2, ADAM9, ADAMTS1, ADIPOR2, ADK, ADM, ADORA2A, ADSS2, AK1, AK8, AK9, AKAP6, ALAD, ALAS2, ALDH18A1, ALDH1A1, ALDH6A1, ALDH7A1, ALKBH7, ALS2, AMBRA1, ANAPC11, ANGPTL4, ANK2, ANKLE2, APBB1, AQP4, ARHGDIB, ARHGEF11, ARHGEF2, ARIH1, ARL4A, ARL4C, ARSJ, ASPA, ASRGL1, ATAD1, ATF4, ATG9A, ATIC, ATP1A1, ATP2B1, ATP5F1A, ATP5PB, AUH, AVPR2, B4GALNT1, B4GALT2, B4GALT4, B4GALT6, B4GALT7, BBOX1, BCAT2, BCKDHB, BCL3, BCR, BHMT, BIN1, BOK, BPNT1, C1QB, C1QC, C1QTNF2, C3AR1, C7, CACNA1A, CAPN1, CAPZA1, CBR1, CBR4, CCN1, CD46, CD69, CD74, CDK5RAP1, CDKL1, CDO1, CELA1, CEPT1, CFI, CHI3L1, CHL1, CHPF, CHST11, CHST13, CHST14, CHST3, CKB, CLPX, CLU, CMYA5, CNDP2, CNN1, CNOT6, CNP, CNTN4, COL4A4, COL6A1, COL6A2, COQ4, COQ7, CPEB2, CPLANE2, CPS1, CRHBP, CRYAB, CS, CSRP1, CTBS, CTH, CTNNB1, CUL2, CXADR, CXCR4, CYB5R4, CYP26B1, CYP39A1, CYP4B1, CYP4V2, DAO, DAPK2, DBNL, DBT, DCTPP1, DCXR, DDIT3, DDIT4, DDX5, DDX6, DIS3L2, DLAT, DLD, DLST, DNAAF11, DOHH, DPYD, DQX1, DUSP1, DUSP9, DUT, DZIP1, ECT2, EHD4, EHHADH, EIF4G3, ELMO1, ELOVL2, ELOVL5, ENTPD4, ENTPD6, EPB41L4B, EPS8, ERBB2, ERCC1, ETFDH, EVI5, EVL, EZR, FADD, FADS1, FAT1, FBXW5, FECH, FGA, FGB, FGG, FGR, FMNL1, FMO2, FN3K, FOLR1, FOS, FOSL2, FSCN1, FUT8, GALE, GALNT10, GATM, GBA2, GCDH, GCH1, GCLC, GCLM, GDAP1, GFM1, GGT7, GNAI3, GNG12, GNS, GPATCH2, GPC4, GPHN, GPLD1, GPS1, GPX2, GSR, GSTA4, GSTZ1, GUCY1B1, GUK1, HADH, HADHA, HAL, HCLS1, HINT3, HMGCS2, HOGA1, HS2ST1, HSF1, HSPB1, IDE, IFI35, IGF2, IL17B, IL18BP, IL1R1, IL6R, IMPA1, IMPA2, INHBA, INPP5F, IP6K1, IPMK, ISG15, ITGA5, ITGB7, JMY, JUN, JUNB, KCNMB1, KIF12, KIF27, KLF7, KLHDC3, KRAS, KYAT1, KYAT3, LAT, LATS1, LDLR, LGI1, LIAS, LIG3, LIPA, LIPE, LLGL1, LNX1, LNX2, LONP2, LPAR3, LPIN1, LPIN3, LRAT, LRP1, LTF, LUM, MAGOH, MAL, MAN1C1, MAP1S, MAPK10, MAPK11, MAPK9, MAPKAPK5, MAT2A, MATN2, MBD4, MCM4, MCM7, ME1, MGAT3, MGST2, MLST8, MMP14, MMP2, MMP7, MOB1B, MPG, MPI, MSR1, MTPN, MTRR, MTTP, MVP, MYH10, MYL9, MYO1F, NAGK, NAGS, NCEH1, NCF2, NCK2, NCKAP1, NCS1, NDN, NECTIN2, NF2, NFASC, NLGN1, NME4, NPC1, NPM2, NPY1R, NTNG1, NUDT7, OAT, OGDH, OGG1, OPA1, OPTN, OS9, OTC, OXA1L, OXSR1, P2RX7, PANK1, PAPPA, PAPSS1, PAX8, PCBD1, PCBD2, PCMT1, PCYT1A, PDCD6, PDE4C, PDGFRB, PDK1, PDK2, PEX11A, PEX13, PEX5, PEX7, PHGDH, PHPT1, PIGX, PIM1, PKN1, PKN2, PKP3, PLA1A, PLA2G4C, PLAAT3, PLCB2, PLD3, PLN, PLXNB1, PNMA1, PNMT, PNPLA8, POLD2, POLR3C, PON1, PPARA, PPARGC1B, PPM1B, PPP1R8, PREX1, PRF1, PRKAA2, PRKCI, PRMT5, PRODH, PSMD11, PSMD2, PSTK, PTGR1, PTPRM, PURB, PXK, QTRT1, RAB10, RAB13, RAB22A, RAB26, RAB37, RAC3, RASA1, RC3H1, RCHY1, RDX, RGL1, RGS14, RGS2, RLIM, RND1, RND3, RNF125, RNF144B, RPL14, RPS5, RPS6KA2, RPS9, RUVBL2, RYK, S100A9, S1PR1, SAMD8, SARDH, SARM1, SCUBE1, SDC1, SELENOI, SERINC2, SERPING1, SH3YL1, SHMT1, SIAH2, SKIL, SLC11A2, SLC16A1, SLC16A3, SLC19A1, SLC22A5, SLC25A12, SLC25A13, SLC25A17, SLC25A23, SLC25A38, SLC26A6, SLC27A1, SLC27A2, SLC34A1, SLC35D2, SLC44A2, SLC46A1, SLC6A6, SNX13, SOCS2, SOCS4, SP100, SPAST, SPOCK2, SPRY2, SPTLC2, SRC, SRMS, SRPX, SRR, STING1, STOM, STXBP5, SUCLA2, SUCLG1, SUPV3L1, SYK, SYNE1, TAF7, TAGLN2, TAOK1, TAOK3, TESC, TESK2, TGM2, TIMP1, TLK2, TMEM64, TMOD1, TNFRSF1B, TP53, TPH1, TPK1, TPM1, TPP2, TRIB2, TRPM4, TUB, TXNRD1, TYK2, TYROBP, UBASH3A, UBR2, UBR3, UCHL1, UGCG, ULK2, UNC119, UQCRC2, UROC1, USP14, USP22, USP25, VAV3, VCAM1, VIM, VPS4B, WNT5A, ZAP70, ZYX

Column: acel0014-0352-sd2.xlsx-Weaning_time-Biological_GO_functions_for_genes_whose_expression_variation_associates_with_weaning_time
Genes (1293): A2M, AAAS, AADAT, AASS, AATF, ABCA1, ABCA3, ABCB11, ABCC2, ABCD1, ABCD3, ABCE1, ABCG2, ABHD5, ABI1, ACACA, ACADL, ACADM, ACER2, ACLY, ACO1, ACO2, ACOX1, ACOX2, ACSL4, ACSL5, ACSL6, ACTA2, ADAM22, ADAM8, ADAMTS1, ADAR, ADCY1, ADCY4, ADCY7, ADCYAP1, ADGRB1, ADK, ADM, ADORA2A, ADORA3, ADRA2B, ADSS2, AFF2, AGAP2, AGPAT3, AGRN, AGTR1, AHR, AHSG, AK1, AKAP12, AKAP5, AKAP6, ALDH3A1, ALDH5A1, ALDH6A1, ALDH7A1, ALDOA, ALDOC, ALG6, ALK, ALPL, AMN, ANGPT2, ANKRD54, ANOS1, AOAH, AP1S3, AP3M1, AP4S1, APBA1, APBB1, APC, APOBR, APP, AQP11, ARCN1, ARFGAP2, ARFGEF1, ARHGAP15, ARHGAP18, ARHGAP20, ARHGAP29, ARHGAP30, ARHGAP4, ARHGAP45, ARHGAP5, ARHGDIG, ARHGEF9, ARID2, ARID5A, ARL2, ARL4A, ARL4C, ARL6, ARPP19, ARRB2, ARRDC3, ASCC3, ASF1A, ASPA, ASPHD1, ATE1, ATF1, ATF3, ATF4, ATG10, ATG5, ATL2, ATP11B, ATP2A2, ATP2B1, ATP5F1A, ATP5MC3, ATP5PB, ATP6V0A2, ATP6V0B, ATP6V0E2, ATP7A, ATP7B, ATRNL1, AVIL, AVPR2, AXIN2, B2M, B3GALNT2, BAD, BAG4, BAIAP3, BCKDHB, BCL10, BCL2L1, BCL3, BCL9L, BCR, BEX3, BHMT, BICC1, BIN1, BLCAP, BMP7, BMPR1A, BOK, BPNT1, BRAF, C1QB, C1QTNF1, C1QTNF2, C1QTNF3, C1S, C3AR1, C5, C5AR1, C7, CA3, CA8, CAB39L, CABIN1, CACNA1D, CACNA1F, CACNA1H, CACNA2D1, CACNA2D3, CACNB3, CACNB4, CACNG4, CACNG8, CALB1, CALCRL, CALU, CAMK4, CAP1, CAP2, CAPG, CAPN1, CAPN3, CAPNS1, CAPS, CARD14, CASK, CASQ1, CAT, CBLB, CCDC40, CCDC88C, CCL2, CCL5, CCM2, CCN1, CCNB1IP1, CCR5, CD27, CD36, CD3D, CD40, CD6, CD69, CD74, CD79B, CD83, CDC42, CDC42BPA, CDH4, CDH8, CDK10, CDK17, CDK4, CDK5RAP1, CDKL1, CDKL5, CDKN2D, CDO1, CDS1, CEL, CELA1, CELSR1, CELSR2, CEMIP2, CES1, CHAT, CHI3L1, CHL1, CHRDL2, CHRM2, CHRNA5, CHST11, CHST12, CHST3, CHUK, CIDEC, CILK1, CITED2, CITED4, CKB, CLEC3B, CLN8, CLNK, CLOCK, CLPX, CLU, CMPK1, CMYA5, CNDP2, CNEP1R1, CNKSR2, CNOT6L, CNP, CNR1, CNR2, CNTN1, CNTN4, CNTNAP1, COG1, COG5, COL19A1, COL4A1, COL4A4, COL6A1, COL6A2, COLEC11, COPS2, COQ2, COQ4, COQ7, CORO1A, CPEB2, CPEB3, CPLANE2, CPN1, CPS1, CPT1A, CRHBP, CRIM1, CRIP2, CRIPTO, CRMP1, CROT, CRY2, CRYGS, CS, CSF3R, CSNK1E, CSRNP1, CST7, CTH, CTNNB1, CUL2, CUL3, CUL4B, CUL5, CX3CL1, CXCL12, CXCR2, CXCR4, CYB5R4, CYBA, CYLD, CYP1A2, CYP2E1, CYP4B1, CYP4V2, DAB1, DAB2IP, DAPK2, DBH, DBNL, DBT, DCHS1, DCPS, DCTD, DDC, DDIT3, DDIT4, DDO, DDOST, DDX41, DDX5, DDX60, DEFB1, DEGS1, DENND4B, DENND4C, DGCR8, DGKD, DGKI, DGKZ, DGUOK, DHODH, DHRS2, DHX58, DICER1, DLAT, DLD, DLX3, DLX5, DMBT1, DMGDH, DMPK, DMRT2, DMRTA1, DNAAF11, DNAJC10, DNAJC15, DNAJC19, DNAJC3, DNASE1L3, DNM1L, DOC2B, DOK4, DPH2, DPYD, DPYSL2, DPYSL5, DQX1, DRC4, DRD1, DRD3, DRD5, DSG2, DTNBP1, DTX1, DUSP1, DUSP10, DUSP19, DUSP9, DVL3, DYRK2, E2F5, ECEL1, EDA, EDF1, EEA1, EFTUD2, EGF, EGR2, EHHADH, EIF2AK3, EIF2B4, EIF2B5, EIF4G3, ELF3, ELMO1, ELOVL1, ELOVL5, EMD, EMX2, ENAM, ENG, ENPP2, ENTPD4, ENTPD6, EPB41L3, EPHA2, EPHA5, EPHA7, EPHA8, EPO, EPRS1, EPS8, ERBB2, ERCC1, ERN1, ETFDH, ETNK2, ETS2, ETV1, EVI5, EVL, EXOSC5, EXT1, F13A1, F2RL3, FADD, FAIM, FAM13B, FAM53A, FAM89B, FAT1, FBL, FBLN1, FBXL4, FBXO2, FCN3, FECH, FER, FES, FGA, FGB, FGD3, FGD4, FGF12, FGF17, FGR, FITM2, FKBP11, FKTN, FLNA, FLOT2, FLRT3, FLT3, FLVCR1, FMO1, FN3K, FNIP1, FOS, FOSL1, FOSL2, FOXJ1, FPR1, FRMD7, FRY, FUS, FUT8, FYN, GAB1, GABRA1, GABRA4, GABRE, GAD1, GAD2, GADD45B, GALE, GAPVD1, GATM, GBA2, GBE1, GBF1, GCDH, GCLC, GCLM, GCNT3, GDAP1, GDAP2, GDF15, GDPD4, GEM, GET4, GFAP, GFM1, GFRA1, GFUS, GGT5, GGT7, GHR, GIPC1, GJA5, GJB1, GJD3, GKAP1, GLI3, GLMN, GLRB, GLS2, GMDS, GMFG, GMPR2, GNAI1, GNAI3, GNAL, GNB5, GNG12, GNPNAT1, GNPTG, GORASP2, GPD2, GPER1, GPLD1, GPM6A, GPR17, GPR39, GPR88, GPRC5B, GPS1, GPX2, GRIA1, GRK2, GRM4, GRM7, GRPEL2, GSR, GSTM3, GUCA1B, GUCY1A1, GUK1, GYS1, GZMA, HADH, HAP1, HCLS1, HCRT, HCST, HDAC5, HELLS, HES5, HINT3, HIP1R, HIPK2, HK1, HK3, HMGCR, HNF4A, HOGA1, HOMER1, HOXC4, HOXD11, HOXD8, HPCAL4, HPX, HR, HRC, HS2ST1, HSD11B1, HSD3B7, HSF1, HSF4, HSPA4, HSPA4L, HTR2C, ID1, IDE, IDH1, IFI30, IFNGR1, IFT56, IFT81, IGF1, IGFBP2, IGFBP3, IGSF9, IL10RA, IL17B, IL18BP, IL18RAP, IL2RB, IL2RG, IL33R, IL4R, IL6R, IL7R, ILK, IMP3, IMPA1, IMPA2, ING5, INHBA, INPP5F, INPP5J, INTS11, IP6K1, IPMK, IQSEC3, IRAK1BP1, IRAK2, IREB2, IRF5, IRF9, ISG15, ISL1, ITCH, ITGAV, ITGB1BP1, ITGB7, ITPKC, JAK2, JMJD6, JUN, JUNB, KAT2B, KAT5, KATNA1, KCNA1, KCNA3, KCNAB1, KCNG4, KCNH4, KCNH7, KCNH8, KCNJ3, KCNJ6, KCNJ8, KCNK13, KCNK2, KCNN1, KCNQ3, KIF1B, KIF22, KIF3B, KIF5B, KL, KLB, KLF4, KLF7, KLHDC3, KLHL12, KLHL27, KLK5, KPNA4, KPNA6, KYAT1, LAMB1, LARP6, LAT, LATS1, LATS2, LBH, LBX2, LCAT, LCLAT1, LCN2, LDHC, LDLR, LEF1, LGALS1, LGI1, LHX4, LHX8, LIAS, LIF, LIME1, LIN52, LIN7C, LIPA, LIPC, LIPE, LMO4, LMTK2, LONP2, LPAR2, LPL, LPP, LRP1, LRRC32, LRRC39, LRRC7, LTBP3, LTF, LTK, LUM, LYPLA1, LZTS1, LZTS2, MAEL, MAGOH, MAML1, MAP1S, MAP2K2, MAP3K1, MAP3K6, MAP7, MAPK1, MAPK10, MAPK12, MAPK8IP2, MAPK9, MAPKAPK5, MAPT, MARCHF5, MARK1, MAS1, MAT2A, MBD2, MBD4, MCM3, MCM7, MCU, MED1, MED6, MEIS3, MEST, MGMT, MGRN1, MGST1, MIB1, MIER1, MINPP1, MLST8, MMP14, MMP19, MMP2, MMP24, MMP9, MON2, MOSPD1, MPG, MPI, MSC, MSN, MSR1, MTF1, MTMR2, MTMR9, MTTP, MTUS1, MTX2, MVP, MYH9, MYL9, MYO16, MYOF, N4BP2, NAA15, NAA35, NAB2, NAGK, NAGS, NAP1L2, NCF2, NCK2, NCKAP1, NCOA6, NDFIP1, NDFIP2, NDN, NDNF, NDUFA13, NDUFS1, NECTIN3, NEFM, NFASC, NFAT5, NFATC2, NFATC4, NFE2L1, NFIA, NFIB, NFKBIA, NFXL1, NGFR, NLGN1, NME4, NME5, NNMT, NOS1, NOTCH3, NOXA1, NPC1, NPFF, NPHP1, NPLOC4, NPR3, NPTN, NPY1R, NQO2, NR1H2, NR1I2, NR2F1, NR3C1, NR4A1, NR4A2, NTN1, NTNG1, NTRK1, NTS, NUDC, NUDT12, NUDT4, NUDT7, NUP155, NUP85, NYAP2, OAS1, OAT, OCLN, OGDH, OGG1, OLFM2, OLIG1, ONECUT2, OPA1, OPRM1, OSBPL8, OSM, OSR2, OTC, OTX2, OXA1L, P2RY1, P4HTM, PACS1, PAK4, PANK1, PAPSS1, PARD6B, PARP1, PARP2, PAX2, PAX8, PCDH19, PCMT1, PCP2, PCSK1N, PDCD4, PDCD6, PDE10A, PDE1B, PDE3B, PDE4A, PDE4D, PDE7B, PDGFC, PDK1, PDK2, PDLIM7, PDP2, PDPR, PDXP, PELI1, PELI2, PEX1, PEX11A, PEX13, PEX19, PFDN5, PFKFB2, PFKFB3, PGM3, PGR, PHKG2, PHLDA3, PHPT1, PHYH, PIAS2, PIK3C2A, PIK3CA, PIN1, PITX2, PKN2, PLA2G4C, PLA2G6, PLA2R1, PLCB1, PLCB2, PLCD1, PLCE1, PLCG2, PLEKHA8, PLN, PLP1, PLP2, PLPP7, PLS3, PLXNB1, PLXNC1, PMM1, PMP22, PNMT, PNPLA8, PNPT1, POLM, POLR2C, POMK, PPARA, PPARD, PPM1A, PPM1B, PPP1R15A, PPP1R1B, PPP2CB, PPP3CA, PPP4C, PPP4R4, PREX1, PREX2, PRF1, PRKAA2, PRKAB1, PRKAB2, PRKACB, PRKACG, PRKAR2A, PRKCE, PRKCG, PRKCH, PRKCI, PRKD2, PRKDC, PRLR, PRODH, PROX1, PRPF6, PSEN2, PSMB4, PSMD2, PSMD4, PSMD6, PSTK, PTCHD1, PTDSS2, PTGFR, PTGS1, PTK7, PTN, PTPRK, PTPRM, PXK, PYGL, QTRT1, RAB10, RAB11A, RAB13, RAB14, RAB26, RAB37, RAB3C, RAB4A, RAB5A, RAC2, RAC3, RAE1, RALA, RALGAPA1, RALGAPB, RALGDS, RAMP2, RAMP3, RANBP1, RAP1GDS1, RARA, RARB, RASA1, RASD1, RASGEF1A, RASGRF1, RASGRP1, RBBP5, RBFOX2, RC3H1, RCVRN, RDX, RELA, RFK, RFXAP, RGL1, RGMB, RGN, RGS1, RGS16, RGS2, RGS3, RGS6, RHBG, RHOC, RHOT1, RIGI, RIMS1, RLIM, RNF125, RNF180, ROBO2, ROCK1, ROCK2, RPA2, RPL14, RPS5, RPS6KA2, RPS6KB1, RPS6KB2, RPS9, RRAGC, RRP9, RTKN, RUNX1, RUVBL1, RUVBL2, S100A1, S100A8, S100A9, S1PR1, S1PR2, SARDH, SARM1, SBK1, SCAI, SCAMP5, SDC1, SDC2, SEC23A, SEC62, SEH1L, SELP, SEMA3A, SEMA3E, SEMA4C, SEMA7A, SENP1, SEPTIN4, SERINC2, SERINC3, SERPINA1, SERPINA5, SERPINE1, SERPINF2, SEZ6, SFRP5, SGK2, SGMS1, SGPL1, SGPP2, SH3TC2, SHANK1, SHARPIN, SHC2, SHD, SHISA5, SHPK, SHROOM4, SIT1, SIVA1, SKI, SKIL, SLC10A1, SLC12A1, SLC12A5, SLC13A5, SLC14A2, SLC16A10, SLC17A8, SLC1A7, SLC24A3, SLC25A13, SLC25A15, SLC25A17, SLC25A21, SLC25A23, SLC25A27, SLC25A32, SLC25A37, SLC25A38, SLC26A1, SLC26A4, SLC26A6, SLC27A2, SLC2A2, SLC2A9, SLC30A4, SLC30A6, SLC30A7, SLC32A1, SLC33A1, SLC35B2, SLC35D1, SLC36A1, SLC38A4, SLC39A10, SLC4A3, SLC4A4, SLC5A1, SLC5A6, SLC5A7, SLC6A12, SLC6A2, SLC6A9, SLC7A6, SLC7A8, SLC7A9, SLCO4A1, SLITRK3, SLITRK6, SMC6, SMUG1, SMURF1, SMURF2, SNCG, SNPH, SNX1, SNX13, SNX16, SNX27, SOCS2, SOCS5, SOCS7, SOD1, SORD, SOS1, SOX6, SP100, SP4, SPAG16, SPAST, SPHK2, SPI1, SPIDR, SPOCK1, SPOCK2, SPP2, SPRED1, SPRED3, SPRY2, SPRY4, SPTB, SPTBN4, SPTLC2, SQLE, SRCIN1, SRF, SRGAP1, SRGAP3, SRI, SRMS, SRP14, SRR, SRSF9, SSNA1, STARD13, STIM2, STING1, STK17B, STK38, STRN, STX1A, STXBP5, SUCLA2, SUCLG1, SULF1, SULF2, SYBU, SYDE2, SYK, SYNDIG1, SYNE1, SYNJ1, SYNJ2BP, SYNPO, SYNRG, TACR2, TAF4, TAF7, TALDO1, TAMALIN, TAOK1, TBC1D2, TBCE, TEAD4, TENM4, TESC, TESK2, TFAP2B, TGFB1, TGFB1I1, TGFBRAP1, THBS1, THBS3, THOC5, THOC6, THRB, TIAM1, TICAM1, TIMP1, TINF2, TJP2, TLK1, TLR2, TMED9, TMEM101, TMEM41B, TMEM64, TNFAIP3, TNFAIP8, TNFRSF14, TNFRSF19, TNFRSF1B, TNFSF14, TNIP1, TNIP2, TNNI1, TNNT2, TOMM70, TOX2, TOX3, TP53, TPD52L1, TPK1, TRAF7, TREM1, TRIB1, TRIM24, TRIM32, TRIP10, TRPC3, TRPC4, TRPC5, TRPC6, TRPM4, TRPM7, TRPS1, TRPT1, TRPV2, TRPV3, TSPYL5, TTBK2, TTLL6, TUB, TUBA4A, TWF2, TWSG1, TYK2, TYROBP, UAP1, UBASH3A, UBASH3B, UBD, UBE2D1, UBQLN1, UBR1, UBR2, UCHL1, UCN, UGCG, UHMK1, ULK3, UNC13B, UNC5A, UNC5D, UQCRC2, USP33, USP37, USP47, USP8, UTP20, UXS1, VAMP5, VANGL2, VCAM1, VEGFA, VIM, VIP, VPS28, VPS35, VPS41, VPS4B, VSIG4, VTI1B, VTN, WDR36, WNK3, WNK4, WNT2, WNT5A, XPO5, XPO7, XRCC5, XRCC6, YAF2, YJU2B, ZAP70, ZBTB16, ZC3HAV1, ZDHHC13, ZFAT, ZFP36L1, ZNF106, ZYX

Column: acel0014-0352-sd2.xlsx-Adult_weight-Biological_GO_functions_for_genes_whose_expression_variation_associates_with_adult_weight
Genes (408): AADAT, AASS, ABCD1, ABCD3, ABCE1, ABHD5, ACOX1, ACVR2A, ADAMTSL4, ADCY7, ADGRL1, ADK, ADORA2A, ADRA1A, ADRA1B, ADRA1D, AGAP2, AKAP12, ANGPTL3, APH1B, AQP11, ARHGAP20, ARHGDIG, ARHGEF2, ARHGEF9, ATP2A2, ATP5F1A, ATP6V0A4, ATRX, BCL11B, BCL3, BEST1, BMF, BMP2, BNIP2, BRAF, BRAP, BRPF1, C1QTNF3, CACNA1D, CACNA2D2, CACNB4, CALB1, CAMK4, CAND2, CAPN1, CASK, CBLB, CCN1, CD46, CD74, CDC42EP1, CDC50B, CDK13, CDK5RAP1, CDO1, CFI, CHAT, CHRM2, CHST11, CLEC3B, CLPX, CLU, CNDP2, CNKSR2, CNOT6, CNR1, CNTN2, CNTN4, COL6A1, COL6A2, COQ4, CRYAB, CSRNP3, CTH, CX3CL1, CXCL16, CYB5R4, CYP4B1, DAB1, DBT, DCDC2, DDX41, DDX5, DKK3, DLD, DLK1, DLX2, DLX5, DLX6, DQX1, DRD1, DRD2, DUSP1, DZIP1L, ECHS1, EGFL7, EGR3, EHD2, EHD4, EIF3E, ELAPOR1, ELMO1, ELOVL2, ELOVL5, ENTPD4, ENTPD6, EPHA7, ERBB2, ERBB3, ERCC1, ERN1, ETFDH, EVI5, FABP2, FADD, FADS1, FAM13B, FBXO22, FGA, FGB, FGD3, FGF12, FGG, FKTN, FMO2, FNBP1L, FNDC5, FOS, FOXP1, FOXP2, FRMD7, GAD1, GAD2, GATM, GCDH, GCLC, GCLM, GFAP, GFM1, GFRA1, GJC1, GLMN, GNA14, GNAI1, GNAL, GNAZ, GNG12, GPC4, GPD2, GPHN, GPRC5B, GRIA1, GRIA2, GRIK5, GSR, GSTP1, GTF2IRD1, HAL, HAP1, HCRT, HELLS, HES5, HK1, HOMER1, HSPB1, HTR1B, HTR2C, IDE, IGF1, IGF2, IL13RA1, IL1RAPL1, IL27RA, ILK, INPP5J, IP6K1, IPMK, ISL1, JUN, KCNAB1, KCNIP2, KCNJ3, KCNJ6, KLF5, KRAS, KRIT1, LATS2, LBP, LCLAT1, LGALS1, LHX8, LIN52, LIN7C, LIPE, LNX1, LPCAT1, LPIN1, LPL, LRP4, LRRTM3, LTK, MAD2L2, MAFF, MAOB, MBD5, MBTPS2, MCAM, MDH1, MEIS2, MGMT, MGP, MGST1, MICALL2, MIER1, MPG, MPPED2, MSI1, MTTP, MVP, MYH10, MYH14, MYL9, NAA35, NCKAP1, NDRG1, NDRG4, NDUFA8, NDUFB6, NDUFB9, NDUFS1, NECTIN2, NEFH, NEFM, NFE2L2, NFKBIA, NLGN1, NOS1, NPC1, NPR3, NRSN1, NTRK1, NUDT4, NUP153, OCA2, ODF2, OGDH, OPA1, PARP1, PBX1, PBX3, PBX4, PCBD1, PCDH1, PCDHA4, PCSK2, PCSK6, PDE10A, PDE1B, PDE4A, PDE4C, PDE7B, PDPR, PEX13, PFKFB3, PFKP, PGR, PHF19, PHGDH, PIN1, PKN1, PLAA, PLEK, PLK2, PLLP, PMP22, PNPLA8, PPARGC1A, PPEF1, PPP1R8, PPP2CB, PPP3CA, PRKAA2, PRKAR2A, PRKCI, PRMT5, PRODH, PSMD2, PSMD4, RAB10, RAB13, RAD50, RAE1, RAP2B, RASGEF1A, RGS1, RGS20, RGS9, RIN1, RNF6, RPS9, RRAGC, S100A1, S1PR1, SARDH, SCO2, SDHB, SELL, SEMA3A, SEMA4C, SENP2, SEPTIN4, SERPINE1, SERPINF2, SERPING1, SEZ6, SGK2, SIPA1L1, SKIL, SLC12A2, SLC16A3, SLC22A5, SLC25A13, SLC25A23, SLC25A4, SLC27A2, SLC2A4, SLC32A1, SLC34A1, SLC44A2, SLC5A1, SLC5A11, SLC5A8, SLC6A12, SLC6A6, SLC7A1, SLC7A9, SLC8A2, SLC9A1, SLC9A6, SLITRK3, SMUG1, SNX13, SOCS5, SOD1, SP4, SPAG4, SPP1, SPRED3, SRC, SRGAP3, SRPX, SRR, STK38, STRA6, STRN, SUCLA2, SUCLG1, SUZ12, TAC3, TAF7, TALDO1, TASP1, TCF20, TFEB, THBS1, TIMP4, TJP2, TLN1, TMEM64, TNFAIP3, TNFAIP8, TNFRSF14, TNFRSF19, TNFRSF1B, TOR1A, TOX3, TP53, TP53INP1, TPCN2, TPPP, TRERF1, TRIB2, TRIP6, TRPC4, TRPC5, TRPM7, TRPV3, TSC22D3, TSPAN2, TXNRD1, UBE2D1, UBR1, UBR2, UCHL1, ULK2, UQCRC2, USP11, USP14, VIP, VPS4B, WDR35, WHRN, WNK3, XRN2, YAF2, YOD1, ZFP37

Column: acel0014-0352-sd2.xlsx-Growth_rate-Biological_GO_functions_for_genes_whose_expression_variation_associates_with_growth_rate
Genes (458): ABCB11, ABCD1, ABCD3, ABCE1, ABHD5, ACADM, ACAN, ACAT2, ACOX1, ACSL5, ACTA2, ADAR, ADK, ADM, ADORA2A, ADSS2, AGPAT3, AK1, AKAP5, ALKBH7, ANGPT2, ANK2, ANKRD13C, AP3M1, AP4S1, APBA1, APBB1, APP, APPBP2, ARFIP1, ARHGAP29, ARL6, ASPA, ATG5, ATP11B, ATP5F1A, ATP5PB, ATP6V0A2, ATP6V0B, ATP6V0E2, ATP6V1C1, ATP8B1, AUH, AXIN2, B3GNT2, BAD, BCL2L1, BCR, BHMT, BICDL1, BIN1, BMPR1A, CA14, CA3, CACNB4, CAPG, CAPN3, CASK, CCDC40, CCNB1IP1, CD4, CD40, CD74, CDC42, CDC42EP1, CDK5RAP1, CDK5RAP2, CDO1, CHD7, CHI3L1, CHL1, CHST14, CHST3, CLIP3, CLN8, CLPX, CNEP1R1, CNOT6, CNOT6L, CNP, CNTNAP1, COG5, COL4A4, COL6A2, COLEC11, COQ2, COQ4, COQ7, CPE, CPEB2, CPLANE2, CPS1, CPT1A, CRHBP, CRMP1, CRY2, CRYGS, CTH, CUL2, CUL3, CUL5, CYB5R4, CYLD, CYP1A2, DBH, DBN1, DBT, DDO, DDOST, DGKZ, DHODH, DICER1, DKK3, DLAT, DLD, DLST, DNAJC19, DPM3, DPYD, DQX1, DRC4, DTNBP1, DTX1, EDF1, EGF, EHHADH, ELF1, ELOVL1, ELOVL5, ENPP5, ENTPD4, EPHA2, ERBB2, ERCC1, ETFDH, EVI5, EXOSC1, F2R, FAM53A, FBXO2, FBXW4, FCHO2, FER, FES, FGFR3, FITM2, FLNA, FOLR1, FSCN2, FYN, FZD4, GALE, GATM, GBA2, GCDH, GCLM, GDAP1, GFM1, GGT5, GLI3, GLMN, GLO1, GLS2, GNAI3, GPAA1, GPC4, GPER1, GPLD1, GPM6A, GPS1, GRIK2, GRPEL2, GSTO2, GUK1, HADH, HADHA, HAL, HCRT, HK1, HMG20B, HOGA1, HSD11B2, HSD17B10, HSD3B7, HSF1, HSF4, HSPA4, HSPA9, HTR2C, IDE, IFT56, IL4R, INPP5F, INTS7, IPMK, IQSEC3, ITCH, JAK2, KATNA1, KIF1B, KIF3B, KLF7, KLHL12, KRT19, KYAT1, KYAT3, KYNU, L2HGDH, LATS1, LCLAT1, LDLR, LGI4, LIAS, LIPA, LIPC, LIPE, LMNA, LONP2, LRAT, LRRK2, LSM7, MAGOH, MAP7, MAPK14, MAPK8IP2, MAPK9, MAS1, MBD4, MDH1, MDM2, MED6, MED7, MEIS1, MPG, MSC, MSR1, MTMR1, MTTP, NAGK, NAGS, NAP1L2, NBN, NCBP1, NCKAP1, NCOA6, NCS1, NDFIP2, NEBL, NECTIN3, NFASC, NGEF, NIN, NLGN1, NOTCH3, NPC1, NR2F1, NR3C1, NTNG1, NUDT12, NXF1, OGA, OGDH, OGG1, OLIG1, OPA1, OS9, OSBPL8, OTC, P2RX7, P2RY1, PACS1, PAFAH1B1, PAH, PANK1, PARD6B, PARP1, PAX8, PCSK2, PCYT1A, PDE3B, PDGFRB, PDK1, PDP2, PDPR, PEF1, PES1, PEX1, PEX13, PEX19, PEX7, PFKFB2, PGAP3, PHPT1, PIGX, PIK3C3, PIK3CA, PIP5K1C, PITX2, PLA2G4A, PLA2G4C, PLAA, PLCD1, PLCD4, PLCE1, PLEKHA8, PLXNA3, PLXNB1, PLXNC1, PNPLA8, PNPT1, POLR2G, PPARA, PPP1R8, PPP2R1A, PPP2R3A, PPP2R5A, PREX1, PREX2, PRKAA2, PRKAB2, PRKAR1B, PRKAR2A, PRKCH, PRKDC, PRODH, PTDSS2, PTK7, PTPRM, RAB11A, RAB11B, RAB13, RAB14, RAB22A, RAB26, RAB9A, RALGDS, RAMP3, RANBP1, RANBP2, RASGRF1, RC3H1, RGL1, RGMB, RGS12, RGS16, RGS3, RGS6, RHBG, RHOB, ROCK1, RPL11, RPL14, RPS5, RPS6KA2, RPS6KB1, RPS9, RTN2, RUNX1, RUVBL2, RYK, SARDH, SARM1, SCAMP5, SDC1, SEC23A, SEC62, SEH1L, SELENOI, SERGEF, SERINC3, SH3TC2, SH3YL1, SLC10A1, SLC16A10, SLC19A2, SLC22A1, SLC22A5, SLC25A13, SLC25A15, SLC25A17, SLC25A21, SLC25A23, SLC26A1, SLC26A6, SLC27A2, SLC2A9, SLC32A1, SLC35A3, SLC35B2, SLC38A4, SLC4A4, SLC7A2, SLC7A9, SLCO1A2, SLIRP, SMURF1, SNX1, SNX13, SNX16, SNX27, SNX9, SOCS2, SOS1, SPAST, SPOCK1, SPTBN4, SRR, SRSF9, STING1, STXBP5, SUCLA2, SUCLG1, SYDE2, SYK, SYNDIG1, SYNE1, SYNJ2, SYNRG, TAF7, TAMALIN, TENT4B, TGFB1I1, TIMM8A, TLR3, TMED9, TMEM41B, TMEM64, TMF1, TMTC3, TNFRSF14, TNPO1, TOMM70, TP53, TRPC1, TRPC3, TRPC4, TRPC6, TRPV3, TTLL6, TTPA, TYROBP, UBR1, UCN, UHMK1, UNC119, UROC1, VANGL2, VAV3, VIM, VPS18, VPS35, VPS36, VPS4B, WASL, WNK3, WNT5A, XRCC5, ZC3HAV1
